Paper: PMC9677461
Source: Rummagene, which extracts columns of genes from supplementary tables. Genes are given as human symbols even where the study used another organism, and not in the table's order.

Column: supplementary_table_s3_bbac456.xlsx-Supplementary_Table_S3-Unnamed_4
Caption: of 9079 potent inhibitors of the 52 host proteins (27 VIPs and 25 NIPs) (**Supplementary Table S3**)  Click here for additional data file
Genes (52): AHCY, IDE, USP10, GLA, F2RL1, SLC1A1, BRD4, YWHAQ, ATP6AP1, PRKAR2B, PDGFRA, CSNK2A2, GGH, RAB2A, CALM1, RAB7A, YWHAH, TACR3, CSNK2B, DCTPP1, HPN, MARK1, POLA1, ST14, YWHAZ, HSPA5, SIGMAR1, IMPDH2, USP13, PRKACB, TMEM97, C3AR1, GPR17, ATP2A1, HSPA8, PTGES2, RIPK1, SPPL2B, NOTCH2, IMPDH1, YWHAG, LOX, HDAC2, ADAM9, ADAMTS1, LIPG, PRKAR2A, S100B, YWHAB, APLNR, TBK1, NEK9
